Source: Rummagene, which extracts columns of genes from supplementary tables. Genes are given as human symbols even where the study used another organism, and not in the table's order.

Genes (6): NEFL, FABP3, VSNL1, TREM2, CHI3L1, ENO2
Column: ACEL-24-e70036-s001.docx-3-CSF_biomarkers; ACEL-24-e70036-s001.docx-4-CSF_biomarkers; ACEL-24-e70036-s001.docx-6-CSF_biomarkers

Paper: PMC12151905
